Paper: PMC11150234
Gene lists read by software from the paper's tables and supplementary files (Rummagene). Names were converted to human gene symbols, whatever the organism studied; row order is not kept.

Column: 262_2024_3735_MOESM2_ESM.docx-1-gene_name
Genes (5): PDK3, PDK1, CD274, PDK2, PDK4
